Gene lists read by software from the paper's tables and supplementary files (Rummagene). Names were converted to human gene symbols, whatever the organism studied; row order is not kept.

Genes (12): ADCY5 TCF7L2 GCKR G6PC2 MTNR1B GPSM1 KCNQ1 RFX6 CCND2 SLC30A8 CDKAL1 ESR1
Column: v1.xml-Table_2-Nearest_Gene

Paper: PMC13744149
